Paper: PMC9103018
Source: Rummagene, which extracts columns of genes from supplementary tables. Genes are given as human symbols even where the study used another organism, and not in the table's order.

Column: cancers-14-02178.nxml--Cytokine
Caption: [65]. Bevacizumab is also being tested as a potential treatment option for other cancers (**Table 1**)  Representative clinical trials: cytokine targeted immunotherapy strategies in monotherapy or combination (as of April 2022) may prove promising for the treatment of various cancersTGF-βTNF-αIL-2IL-10IL-15IL-12IL-8VEGFCSF-1GM-CSFPIGF
Genes (6): CSF1, IL10, IL15, IL2, PIGF, VEGFA
